Paper: PMC11739280
Source: Rummagene, which extracts columns of genes from supplementary tables. Genes are given as human symbols even where the study used another organism, and not in the table's order.

Column: Table3.xlsx-Sheet1-ligand; Table4.xlsx-Sheet1-ligand
Genes (32): ADGRE5, ANXA1, APP, CCL3, CCL3L3, CCL5, CD99, FN1, HLA-DMA, HLA-DMB, HLA-DOA, HLA-DPA1, HLA-DPB1, HLA-DQA1, HLA-DQA2, HLA-DQB1, HLA-DRA, HLA-DRB1, HLA-DRB5, HLA-F, ICAM1, ICAM2, ITGB2, LGALS9, MIF, NAMPT, PECAM1, PTPRC, SELPLG, SIGLEC1, SPP1, TGFB1

Column: Table3.xlsx-Sheet1-receptor; Table4.xlsx-Sheet1-receptor
Genes (19): CCR1, CD4, CD44, CD55, CD74, CD99, FPR1, HAVCR2, ICAM1, ICAM2, INSR, ITGAL, LILRB1, MRC1, PECAM1, PILRA, PTPRC, SELL, SPN

Column: Table3.xlsx-Sheet1-pathway_name; Table4.xlsx-Sheet1-pathway_name
Genes (12): ADGRE5, APP, CD99, CRYGC, FN1, ITGB2, MIF, NAMPT, PECAM1, PTPRC, SELPLG, SPP1

Column: Table5.xlsx-Sheet1-Sensor
Genes (5): SLC2A3, SLC40A1, SLC43A2, SLC7A7, TFRC

Column: Table6.xlsx-Sheet1-Sensor
Genes (10): CD36, RARA, RXRA, SLC2A3, SLC38A2, SLC43A2, SLC44A1, SLC44A2, SLC7A7, TFRC
